Paper: PMC13800874
Gene lists read by software from the paper's tables and supplementary files (Rummagene). Names were converted to human gene symbols, whatever the organism studied; row order is not kept.

Column: v1.xml-Table_1-Gene
Genes (5): ACAN, COL2A1, COMP, RPLP0, SOX9
